Paper: PMC5456044
Gene lists read by software from the paper's tables and supplementary files (Rummagene). Names were converted to human gene symbols, whatever the organism studied; row order is not kept.

Column: pone.0178281.s002.xlsx-Table_K-Unnamed_1
Caption: previous relevant gene expression studies are summarized in the Online Supplement (Tables A-C in **S2 File**)  Table A. Experimental design for relevant gene expression studies of CS exposure in mouse model. Table B. Differentially expressed genes from relevant gene expression studies of mouse model of CS exposure Table C. Significantly enriched gene sets and pathways from relevant gene expression studies of mouse model of CS exposure Table D. Differentially expressed genes: Day 1 Table E. Differentially expressed genes: Day 7 Table F. Differentially expressed genes: Month 3 Table G. Differentially expressed genes: Month 6 Table H. Differentially expressed genes: Month 9 CS vs AC Table I. Differentially expressed genes: Month 9 SS vs CS Table J. Differentially expressed genes: Month 9 AC vs SS Table K. Comparison with Human Lung Gene Expression in Emphysema Subjects Table L. Enriched KEGG recovery pathways unique to the CS vs SS comparison after 9 months of CS exposure (FDR≤0.10). Table M. Comparison with Human Lung Gene Expression in Former and Current Smokers Table N. Lists of genes displayed significant temporal trends over time by trend type Table O. Pathway analysis in plasma metabolome Table P. Pathway analysis in BALF metabolome.(XLSX)  Click here for additional data file
Genes (38): ABTB2 BCL11A C7 CCR7 CD22 CD79A CD79B CHIT1 COL4A1 COL4A2 COL6A3 CTSK CTTNBP2NL CXCL13 DERL3 DHRS9 ENG FCRLA KRT7 LUZP1 MFAP4 MRC2 MYLK NIBAN3 OSBPL3 PAPSS2 PECAM1 RCOR1 RGS5 S100A8 S1PR1 SH3BP5 SIGLEC6 SPON1 TREM1 UGT8 VIPR1 WNT2B
